Paper: PMC12397869
Source: Rummagene, which extracts columns of genes from supplementary tables. Genes are given as human symbols even where the study used another organism, and not in the table's order.

Column: mmc1.xlsx-Supplementary_Table_1-Supplementary_Table_1_Pathogenic_and_likely_pathogenic_variants_across_the_1333_Emirati_persons_with_rare_diseases; mmc1.xlsx-Supplementary_Table_1-Unnamed_1; mmc1.xlsx-Supplementary_Table_2-Supplementary_Table_2_Gene_frequencies_in_1333_Emirati_cohort
Genes (477): ABCA12, ABCA4, ABCG8, ACADM, ACAN, ACAT1, ACO2, ACTB, ADAT3, ADD3, AGA, AGBL5, AGR2, AGXT, AIRE, AKR1D1, ALDH18A1, ALDH1A3, ALDH3A2, ALDH7A1, ALG13, ALMS1, ALPL, AMPD2, ANK1, ANKRD11, ANTXR2, AP1G1, AP1S2, AP4E1, AP4S1, APC, AQP2, ARID1B, ARSA, ARSB, ASAH1, ASH1L, ASL, ASNS, ASPM, ASS1, ASXL3, ATM, ATP1A3, ATP9A, ATRX, AUH, AVIL, B3GALNT2, B3GAT3, BBS12, BBS2, BCHE, BCL11A, BCS1L, BEST1, BMPR2, BRAF, BRPF1, BSCL2, BTD, C12orf57, C4B, CA2, CANT1, CASK, CC2D2A, CCNO, CD36, CDH23, CDH3, CDK13, CDKL5, CDKN1C, CEL, CEP290, CERS3, CFTR, CHD7, CHRNB1, CHRNG, CIT, CLCNKB, CLDN19, CNGA3, CNGB3, CNOT1, COG6, COL11A2, COL18A1, COL1A1, COL27A1, COL4A1, COL6A2, COL7A1, COL9A2, CPS1, CRB1, CREBBP, CRX, CSNK2A1, CSNK2B, CSPP1, CTCF, CTNNB1, CTNS, CTSK, CTU2, CUL7, CYP17A1, CYP1B1, CYP21A2, DBT, DDB1, DEPDC5, DGAT1, DGUOK, DIAPH1, DLD, DLL1, DMD, DNAH11, DNASE1L3, DOCK6, DOK7, DONSON, DYNC1H1, DYRK1A, ECEL1, EDARADD, EHMT1, EIF2AK3, EMC10, EPG5, ERCC5, ETFDH, ETHE1, EVC2, EXOC7, EXOSC9, EXT1, F2, FAH, FANCC, FBN1, FBP1, FBXL4, FBXO22, FBXW7, FERMT3, FGD1, FGFR1, FGFR3, FIBP, FKBP10, FLNB, FLNC, FOXG1, FOXL2, FOXP1, FUCA1, FZD2, GAA, GABRA1, GABRB2, GABRB3, GALC, GALNS, GALNT3, GALT, GAMT, GATA3, GCK, GFRA1, GJB2, GLA, GLB1, GLDC, GNAO1, GNAS, GNAT2, GNPTAB, GRIN2A, GRIN2B, GTPBP3, HACD1, HECW2, HEXA, HEXB, HGD, HGSNAT, HIVEP2, HPS3, HSD11B2, HSD17B4, HSD3B7, IBA57, IFIH1, IGFBP7, IKBKB, IKZF1, IL2RG, IMPDH1, INPP5E, INPPL1, INS, INSR, ITFG2, ITGA6, ITGB3, IVD, JAG1, JAM3, KAT6A, KAT6B, KCNJ1, KCNJ11, KCNQ2, KCNV2, KDM6B, KIF14, KIF5C, KLHL7, KMT2A, KMT2B, KMT2C, KMT2D, KMT2E, LAMB3, LARP7, LCA5, LDLR, LHFPL5, LIFR, LINS1, LMNA, LORICRIN, LOXHD1, LOXL3, LRP2, LRRK1, LYST, MAN2B1, MAST1, MC4R, MCCC2, MCIDAS, MECP2, MED13L, MEFV, MEGF10, MEIS2, MEN1, MERTK, MET, METTL23, MICU1, MIPEP, MMAB, MMACHC, MMP15, MMUT, MUC5B, MVK, MYBPC3, MYH11, MYH9, MYO5B, NAGA, NAGLU, NBEA, NCKAP1L, NEXMIF, NF1, NFIB, NGF, NKX6-2, NOTCH3, NPC2, NPHS1, NR2E3, NRL, NSD1, NSUN2, NTRK1, OCLN, OFD1, OPA1, ORAI1, OSTM1, OXCT1, P3H2, PACS1, PACS2, PAH, PAK3, PALB2, PANK2, PAX2, PAX3, PCARE, PCCA, PCCB, PCDH19, PCSK1, PDE6A, PDHA1, PDZD7, PDZD8, PEX12, PEX16, PEX6, PGAP3, PGM1, PHF6, PHGDH, PIDD1, PIK3CA, PJVK, PKD1, PKHD1, PKP2, PLCB3, PLOD1, PNPO, POLD1, POLG, POLR3B, PPP1R21, PQBP1, PRF1, PRG4, PRKN, PROC, PRPH2, PRRT2, PRX, PSAP, PSMD12, PTEN, PTPN11, PYCR2, PYGM, QARS1, RAB23, RAD21, RARS1, RECQL4, RFX6, RIT1, RNASEH2A, RNASEH2C, RNF13, ROBO3, RORB, RPE65, RPGRIP1, RPGRIP1L, RS1, RSPH4A, RSPH9, RUNX2, RYR1, SATB2, SBF1, SCN1A, SCN3A, SCN4A, SCN8A, SCNN1G, SERPINB8, SERPINF1, SERPING1, SETD5, SGCA, SGCD, SGSH, SH2D1A, SHH, SIL1, SLC12A3, SLC12A6, SLC22A5, SLC25A20, SLC26A3, SLC26A4, SLC34A1, SLC39A14, SLC3A1, SLC45A1, SLC5A7, SLC7A7, SLURP1, SMAD4, SMARCB1, SMC1A, SMPD1, SNX10, SNX14, SOS1, SOX5, SPART, SPAST, SPATA7, SPG11, SPINK5, SPTA1, SPTB, SQSTM1, SRCAP, SRD5A3, ST14, STAC3, STAT1, STAT3, STAT5B, STX1B, STXBP1, SUMF1, SUOX, SVBP, SYN1, SYNJ1, TALDO1, TANC2, TANGO2, TAOK1, TCF4, TFE3, TGFBR2, TK2, TLK2, TMC1, TMEM138, TMEM67, TMEM94, TNFRSF1A, TNXB, TPI1, TPM2, TPO, TRAPPC11, TRAPPC2, TRIO, TRIP12, TRPM1, TRPM6, TSC2, TTLL5, TTN, TTR, TUBB4A, UBE3A, UFSP2, UGP2, UGT1A1, UROC1, USP7, VDR, VLDLR, VPS13B, VPS26C, VWF, WAC, WASHC4, WDR45, WDR45B, WDR81, WLS, WWOX, XPA, XYLT1, ZEB2, ZMPSTE24, ZNF668, ZNF699

Column: mmc1.xlsx-Supplementary_Table_3-Supplementary_Table_3_Variant_allele_frequencies_from_1194_Emirati_exomes
Genes (424): ABAT, ABCA12, ABCA4, ABCC6, ABCC8, ABCG8, ACAD8, ACADM, ACADS, ACADSB, ACADVL, ACO2, ADA, ADA2, ADAMTS13, ADAMTS17, ADAMTS18, ADGRV1, AGK, AGL, AGRN, AGXT, AHI1, AIPL1, AIRE, AKR1D1, ALDH3A2, ALDH7A1, ALDOB, ALG1, ALG2, ALG3, ALG8, ALMS1, ALPL, ANO10, ANO5, ANTXR2, AP4S1, APTX, ARSA, ARSB, ASAH1, ASL, ASPM, ATM, ATP13A2, ATP2A1, ATP7B, ATP9A, ATR, AVIL, B3GALNT2, B3GALT6, B3GAT3, B3GLCT, B4GALNT1, BBS5, BBS7, BBS9, BCHE, BCS1L, BLM, BTD, C2CD3, C5, C6, C7, C8A, C8B, CA5A, CABP4, CAPN3, CBS, CCDC39, CCDC40, CCN6, CCNO, CD36, CDH23, CDH3, CDK5RAP2, CEP152, CEP290, CERS3, CFAP410, CFAP53, CFTR, CHRNE, CHRNG, CLCNKB, CLMP, CLN3, CNGA3, CNGB3, CNTN2, CNTNAP1, COG7, COL17A1, COL18A1, COL27A1, COL6A2, COL7A1, COQ9, CORO1A, COX15, COX20, CPAP, CPLANE1, CRB1, CRB2, CRIPT, CTNS, CTSK, CUBN, CUL7, CYP11B1, CYP1B1, CYP21A2, CYP27A1, CYP4V2, DARS2, DGAT1, DGUOK, DHODH, DLL3, DNAAF1, DNAAF19, DNAH11, DNAH5, DNAH9, DNASE1L3, DOCK6, DOCK8, DOK7, DONSON, DPAGT1, DPYD, DPYS, DSP, DUOX2, DYNC2H1, DYNC2I1, ECEL1, ECHS1, EDARADD, ELP1, EPG5, ERCC2, ESPN, EVC2, EXOSC3, EXPH5, EYS, F11, F2, F7, FA2H, FAH, FAM161A, FANCC, FBP1, FBXO7, FH, FIG4, FLVCR1, FOXRED1, FRAS1, FRRS1L, FTCD, G6PC1, GAA, GALC, GALK1, GALNS, GALNT3, GAMT, GBA1, GBA2, GBE1, GCDH, GDAP1, GFPT1, GHR, GIPC3, GJB2, GLB1, GLDC, GNE, GNPTAB, GNRHR, GP6, GPHN, GPR179, GRHPR, GRM6, GYS2, HADHB, HBA1, HBA2, HBB, HBD, HEXA, HGD, HGSNAT, HPS3, HSD11B2, HSD17B3, HSD17B4, HSPG2, IDUA, IFT140, IL12RB1, IL17RA, INPP5E, IQCB1, ITGB2, ITGB3, ITGB4, IVD, IYD, JAK3, KCNJ1, KCNV2, KIAA0586, KIF1C, KIF7, KLHL7, LAMA1, LAMA3, LAMB2, LAMC2, LDLR, LHX3, LIFR, LIG4, LINS1, LMAN1, LMBR1, LMNA, LOXHD1, LOXL3, LPL, LRPPRC, LRRK1, LYST, MALT1, MAPKBP1, MCIDAS, MEFV, MKS1, MMACHC, MMADHC, MMUT, MOCOS, MPL, MPLKIP, MPV17, MRE11, MTRR, MVK, MYO15A, MYO5B, NBAS, NBN, NCF1, NCF2, NDUFAF5, NDUFS1, NEK1, NEK8, NKX6-2, NPHP1, NPHP4, NPHS1, NR2E3, NUBPL, OBSL1, OCLN, OPA1, ORC4, ORC6, OTOA, OTOF, OTOG, OTOGL, PAH, PANK2, PC, PCARE, PCCB, PCDH15, PDE6B, PDP1, PEPD, PEX1, PEX12, PEX16, PEX26, PEX6, PGM1, PGM3, PHC1, PHGDH, PIGO, PJVK, PKHD1, PKLR, PLA2G6, PLEKHG5, PLOD1, PMM2, PNP, PNPO, POLG, POR, PRG4, PRICKLE1, PROC, PRUNE1, PSAP, PSAT1, PTPRQ, PTS, PYGL, PYGM, QARS1, QDPR, RAB3GAP2, RAG1, RAPSN, RARS2, RAX, RECQL4, RFXANK, RNASEH2A, RNASEH2B, RNASEH2C, ROBO3, ROGDI, RPGRIP1, RTTN, RYR1, SACS, SAG, SBDS, SBF1, SCN4A, SCN9A, SEC23B, SEPSECS, SERPINA1, SERPINF1, SGCD, SGCG, SGSH, SI, SKIC2, SKIC3, SLC12A3, SLC19A3, SLC22A5, SLC25A13, SLC25A19, SLC25A20, SLC26A4, SLC2A1, SLC34A1, SLC35D1, SLC37A4, SLC38A8, SLC39A14, SLC3A1, SLC5A7, SLC6A19, SMPD1, SORD, SPATA7, SPG11, SPG7, SPTA1, STRC, SVBP, TGM1, THOC6, TMC1, TMCO1, TMEM107, TMEM138, TMEM231, TMEM237, TMEM67, TMPRSS3, TPI1, TPO, TPRN, TRAPPC9, TRIOBP, TRIP4, TRMT10A, TRPM1, TSEN54, TTC21B, TTC7A, TTN, TUBGCP6, TYR, UBR1, UFSP2, UPB1, USH2A, VARS2, VDR, VPS13B, VPS33B, VPS53, VWF, WDR35, WDR62, WHRN, WRN, XPNPEP3, XYLT1, ZFYVE26

Column: mmc1.xlsx-Supplementray_Table_4-Supplementary_Table_4_Cummulative_gene_frequencies_of_genes_associated_with_autosomal_recessive_conditions
Genes (425): ABAT, ABCA12, ABCA4, ABCC6, ABCC8, ABCG8, ACAD8, ACADM, ACADS, ACADSB, ACADVL, ACO2, ADA, ADA2, ADAMTS13, ADAMTS17, ADAMTS18, ADGRV1, AGK, AGL, AGRN, AGXT, AHI1, AIPL1, AIRE, AKR1D1, ALDH3A2, ALDH7A1, ALDOB, ALG1, ALG2, ALG3, ALG8, ALMS1, ALPL, ANO10, ANO5, ANTXR2, AP4S1, APTX, ARSA, ARSB, ASAH1, ASL, ASPM, ATM, ATP13A2, ATP2A1, ATP7B, ATP9A, ATR, AVIL, B3GALNT2, B3GALT6, B3GAT3, B3GLCT, B4GALNT1, BBS5, BBS7, BBS9, BCHE, BCS1L, BLM, BTD, C2CD3, C5, C6, C7, C8A, C8B, CA5A, CABP4, CAPN3, CBS, CCDC39, CCDC40, CCN6, CCNO, CD36, CDH23, CDH3, CDK5RAP2, CEP152, CEP290, CERS3, CFAP410, CFAP53, CFTR, CHRNE, CHRNG, CLCNKB, CLMP, CLN3, CNGA3, CNGB3, CNTN2, CNTNAP1, COG7, COL17A1, COL18A1, COL27A1, COL6A2, COL7A1, COQ9, CORO1A, COX15, COX20, CPAP, CPLANE1, CRB1, CRB2, CRIPT, CTNS, CTSK, CUBN, CUL7, CYP11B1, CYP1B1, CYP21A2, CYP27A1, CYP4V2, DARS2, DGAT1, DGUOK, DHODH, DLL3, DNAAF1, DNAAF19, DNAH11, DNAH5, DNAH9, DNASE1L3, DOCK6, DOCK8, DOK7, DONSON, DPAGT1, DPYD, DPYS, DSP, DUOX2, DYNC2H1, DYNC2I1, ECEL1, ECHS1, EDARADD, ELP1, EPG5, ERCC2, ESPN, EVC2, EXOSC3, EXPH5, EYS, F11, F2, F7, FA2H, FAH, FAM161A, FANCC, FBP1, FBXO7, FH, FIG4, FLVCR1, FOXRED1, FRAS1, FRRS1L, FTCD, G6PC1, GAA, GALC, GALK1, GALNS, GALNT3, GAMT, GBA1, GBA2, GBE1, GCDH, GDAP1, GFPT1, GHR, GIPC3, GJB2, GLB1, GLDC, GNE, GNPTAB, GNRHR, GP6, GPHN, GPR179, GRHPR, GRM6, GYS2, HADHB, HBA1, HBA2, HBB, HBD, HEXA, HGD, HGSNAT, HPS3, HSD11B2, HSD17B3, HSD17B4, HSPG2, IDUA, IFT140, IL12RB1, IL17RA, INPP5E, IQCB1, ITGB2, ITGB3, ITGB4, IVD, IYD, JAK3, KCNJ1, KCNV2, KIAA0586, KIF1C, KIF7, KLHL7, LAMA1, LAMA3, LAMB2, LAMC2, LDLR, LHX3, LIFR, LIG4, LINS1, LMAN1, LMBR1, LMNA, LOXHD1, LOXL3, LPL, LRPPRC, LRRK1, LYST, MALT1, MAPKBP1, MCIDAS, MEFV, MKS1, MMACHC, MMADHC, MMUT, MOCOS, MPL, MPLKIP, MPV17, MRE11, MTRR, MVK, MYO15A, MYO5B, NBAS, NBN, NCF1, NCF2, NDUFAF5, NDUFS1, NEK1, NEK8, NKX6-2, NPHP1, NPHP4, NPHS1, NR2E3, NUBPL, OBSL1, OCLN, OPA1, ORC4, ORC6, OTOA, OTOF, OTOG, OTOGL, PAH, PANK2, PC, PCARE, PCCB, PCDH15, PDE6B, PDP1, PEPD, PEX1, PEX12, PEX16, PEX26, PEX6, PGM1, PGM3, PHC1, PHGDH, PIGO, PJVK, PKHD1, PKLR, PLA2G6, PLEKHG5, PLOD1, PMM2, PNP, PNPO, POLG, POR, PRG4, PRICKLE1, PROC, PRUNE1, PSAP, PSAT1, PTPRQ, PTS, PYGL, PYGM, QARS1, QDPR, RAB3GAP2, RAG1, RAPSN, RARS2, RAX, RECQL4, RFXANK, RNASEH2A, RNASEH2B, RNASEH2C, ROBO3, ROGDI, RPGRIP1, RTTN, RYR1, SACS, SAG, SBDS, SBF1, SCN4A, SCN9A, SEC23B, SEPSECS, SERPINA1, SERPINF1, SGCD, SGCG, SGSH, SI, SKIC2, SKIC3, SLC12A3, SLC19A3, SLC22A5, SLC25A13, SLC25A19, SLC25A20, SLC26A4, SLC2A1, SLC34A1, SLC35D1, SLC37A4, SLC38A8, SLC39A14, SLC3A1, SLC5A7, SLC6A19, SMN1, SMPD1, SORD, SPATA7, SPG11, SPG7, SPTA1, STRC, SVBP, TGM1, THOC6, TMC1, TMCO1, TMEM107, TMEM138, TMEM231, TMEM237, TMEM67, TMPRSS3, TPI1, TPO, TPRN, TRAPPC9, TRIOBP, TRIP4, TRMT10A, TRPM1, TSEN54, TTC21B, TTC7A, TTN, TUBGCP6, TYR, UBR1, UFSP2, UPB1, USH2A, VARS2, VDR, VPS13B, VPS33B, VPS53, VWF, WDR35, WDR62, WHRN, WRN, XPNPEP3, XYLT1, ZFYVE26

Column: mmc1.xlsx-Supplementary_table_5-Supplementary_Table_5_Emirati_premarital_screening_gene_list
Genes (480): ABAT, ABCA12, ABCA3, ABCA4, ABCC6, ABCC8, ABCD1, ABCG8, ACAD8, ACADM, ACADS, ACADSB, ACADVL, ACAT1, ACO2, ADA, ADA2, ADAMTS13, ADAMTS17, ADAMTS18, ADGRV1, AFF2, AGA, AGK, AGL, AGRN, AGXT, AHI1, AIPL1, AIRE, AKR1D1, ALDH3A2, ALDH7A1, ALDOB, ALG1, ALG2, ALG3, ALG8, ALMS1, ALPL, ANO10, ANO5, ANTXR2, AP4S1, APTX, ARSA, ARSB, ARX, ASAH1, ASL, ASPA, ASPM, ATM, ATP13A2, ATP2A1, ATP7B, ATP9A, ATR, AVIL, B3GALNT2, B3GALT6, B3GAT3, B3GLCT, B4GALNT1, BBS1, BBS2, BBS5, BBS7, BBS9, BCHE, BCKDHB, BCS1L, BLM, BTD, C2CD3, C5, C6, C7, C8A, C8B, CA5A, CABP4, CAPN3, CBS, CC2D2A, CCDC39, CCDC40, CCDC88C, CCN6, CCNO, CD36, CDH23, CDH3, CDK5RAP2, CEP152, CEP290, CERS3, CFAP410, CFAP53, CFTR, CHRNE, CHRNG, CLCN1, CLCNKB, CLMP, CLN3, CLRN1, CNGA3, CNGB3, CNTN2, CNTNAP1, COG7, COL17A1, COL18A1, COL27A1, COL6A2, COL7A1, COQ9, CORO1A, COX15, COX20, CPAP, CPLANE1, CPT2, CRB1, CRB2, CRIPT, CTNS, CTSK, CUBN, CUL7, CYP11A1, CYP11B1, CYP1B1, CYP21A2, CYP27A1, CYP27B1, CYP4V2, DARS2, DGAT1, DGUOK, DHCR7, DHDDS, DHODH, DLD, DLL3, DMD, DNAAF1, DNAAF19, DNAH11, DNAH5, DNAH9, DNASE1L3, DOCK6, DOCK8, DOK7, DONSON, DPAGT1, DPYD, DPYS, DSP, DUOX2, DYNC2H1, DYNC2I1, ECEL1, ECHS1, EDARADD, ELP1, EPG5, ERCC2, ESPN, EVC2, EXOSC3, EXPH5, EYS, F11, F2, F7, F8, F9, FA2H, FAH, FAM161A, FANCC, FBP1, FBXO7, FH, FIG4, FKRP, FKTN, FLVCR1, FMO3, FMR1, FOXRED1, FRAS1, FRRS1L, FTCD, FXN, G6PC1, GAA, GALC, GALK1, GALNS, GALNT3, GALT, GAMT, GBA1, GBA2, GBE1, GCDH, GDAP1, GFPT1, GHR, GIPC3, GJB2, GLA, GLB1, GLDC, GNE, GNPTAB, GNRHR, GP6, GPHN, GPR179, GRHPR, GRIP1, GRM6, GYS2, HADHB, HBA1, HBA2, HBB, HBD, HEXA, HGD, HGSNAT, HPS1, HPS3, HSD11B2, HSD17B3, HSD17B4, HSPG2, IDUA, IFT140, IL12RB1, IL17RA, INPP5E, IQCB1, ITGB2, ITGB3, ITGB4, IVD, IYD, JAK3, KCNJ1, KCNV2, KIAA0586, KIF1C, KIF7, KLHL7, L1CAM, LAMA1, LAMA3, LAMB2, LAMC2, LDLR, LHX3, LIFR, LIG4, LINS1, LMAN1, LMBR1, LMNA, LOXHD1, LOXL3, LPL, LRP2, LRPPRC, LRRK1, LYST, MALT1, MAPKBP1, MCCC2, MCIDAS, MCOLN1, MCPH1, MEFV, MID1, MKS1, MLC1, MMACHC, MMADHC, MMUT, MOCOS, MPL, MPLKIP, MPV17, MRE11, MTRR, MVK, MYO15A, MYO5B, NAGA, NBAS, NBN, NCF1, NCF2, NDUFAF5, NDUFS1, NEB, NEK1, NEK8, NKX6-2, NPHP1, NPHP4, NPHS1, NR0B1, NR2E3, NUBPL, OBSL1, OCA2, OCLN, OPA1, ORC4, ORC6, OTC, OTOA, OTOF, OTOG, OTOGL, PAH, PANK2, PC, PCARE, PCCB, PCDH15, PDE6B, PDP1, PEPD, PEX1, PEX12, PEX16, PEX26, PEX6, PGM1, PGM3, PHC1, PHGDH, PIGO, PJVK, PKHD1, PKLR, PLA2G6, PLEKHG5, PLOD1, PLP1, PMM2, PNP, PNPO, POLG, POR, PRF1, PRG4, PRICKLE1, PROC, PRUNE1, PSAP, PSAT1, PTPRQ, PTS, PYGL, PYGM, QARS1, QDPR, RAB3GAP2, RAG1, RAPSN, RARS2, RAX, RECQL4, RFXANK, RNASEH2A, RNASEH2B, RNASEH2C, ROBO3, ROGDI, RPGR, RPGRIP1, RS1, RTTN, RYR1, SACS, SAG, SBDS, SBF1, SCN4A, SCN9A, SCO2, SEC23B, SEPSECS, SERPINA1, SERPINF1, SGCD, SGCG, SGSH, SI, SKIC2, SKIC3, SLC12A3, SLC19A3, SLC22A5, SLC25A13, SLC25A19, SLC25A20, SLC26A2, SLC26A4, SLC2A1, SLC34A1, SLC35D1, SLC37A4, SLC38A8, SLC39A14, SLC3A1, SLC5A7, SLC6A19, SLC6A8, SMN1, SMPD1, SORD, SPATA7, SPG11, SPG7, SPTA1, STRC, SVBP, TF, TGM1, THOC6, TMC1, TMCO1, TMEM107, TMEM138, TMEM216, TMEM231, TMEM237, TMEM67, TMPRSS3, TNXB, TPI1, TPO, TPRN, TRAPPC9, TRIOBP, TRIP4, TRMT10A, TRPM1, TSEN54, TTC21B, TTC7A, TTN, TUBGCP6, TYR, UBR1, UFSP2, UPB1, USH2A, VARS2, VDR, VPS13B, VPS33B, VPS53, VWF, WDR35, WDR62, WHRN, WRN, XPC, XPNPEP3, XYLT1, ZFYVE26

Column: mmc1.xlsx-Supplementary_table_6-Supplementary_Table_6_Gene_list_proposed_by_the_UAE_Ministry_of_Health_and_Prevention_for_the_premarital_screening_program
Genes (561): AAAS, ABCA4, ABCB11, ABCC6, ABCC8, ABCC9, ABCD4, ACAD9, ACADM, ACADS, ACADSB, ACADVL, ACAT1, ACOX1, ADA, ADAMTS2, ADAR, ADAT3, ADGRG1, ADGRV1, ADK, AGA, AGL, AGPS, AGXT, AIRE, AK2, ALB, ALDH3A2, ALDH7A1, ALDOB, ALG6, ALMS1, ALOX12B, ALPL, AMT, AP1S1, AP3B1, APOB, ARG1, ARSA, ARSB, ASL, ASNS, ASPA, ASPM, ASS1, ATM, ATP13A2, ATP6V1B1, ATP7B, B3GAT3, BBS1, BBS10, BBS12, BBS2, BBS4, BBS7, BBS9, BCKDHA, BCKDHB, BCS1L, BLM, BSND, BTD, CA2, CA5A, CAD, CANT1, CAPN3, CASQ2, CBS, CC2D2A, CCDC39, CCDC40, CCN6, CCNO, CD3D, CD3E, CDH23, CDK5RAP2, CDKN2A, CEP290, CERKL, CFTR, CHAT, CHRNE, CIB2, CISD2, CLCNKB, CLDN14, CLN3, CLN5, CLN6, CLN8, CLPP, CLRN1, CNGA3, CNGB3, COA6, COL11A1, COL11A2, COL3A1, COL4A3, COL4A4, COL7A1, COLQ, COQ2, COQ5, COQ6, COQ8A, CORO1A, COX6A1, CPS1, CPT1A, CPT2, CRB1, CRPPA, CTNS, CTSD, CTSF, CTSK, CUL7, CYP11B1, CYP11B2, CYP17A1, CYP1B1, CYP21A2, CYP27A1, CYP27B1, CYP2U1, DBT, DCLRE1C, DDC, DES, DGUOK, DHCR7, DHDDS, DHFR, DLD, DNAAF1, DNAAF11, DNAAF19, DNAAF2, DNAAF3, DNAAF4, DNAAF5, DNAH11, DNAH5, DNAI1, DNAI2, DNAJB13, DNAJC12, DNAL1, DNMT3B, DOCK8, DOK7, DPYD, DRC1, DRC2, DSC2, DSG2, DSP, DUOX2, DUOXA2, DYSF, EDAR, EIF2B5, ELN, ELP1, ERCC2, ESPN, ESRRB, ETFA, ETFB, ETFDH, ETHE1, EXOSC3, EYS, F10, F11, F12, F13A1, F13B, F2, F5, F7, FAH, FAM161A, FANCA, FANCC, FANCD2, FANCE, FANCF, FANCG, FANCI, FANCL, FBP1, FBXL4, FCGR3A, FGF3, FH, FKRP, FKTN, FOLR1, FOXE1, FTO, FUCA1, G6PC1, GAA, GALC, GALE, GALK1, GALNS, GALNT3, GALT, GAMT, GATM, GBA1, GBE1, GCDH, GCH1, GCSH, GDF5, GFPT1, GGCX, GH1, GIPC3, GJB2, GJB6, GLB1, GLDC, GMPPA, GNE, GNPAT, GNPTAB, GNPTG, GNS, GORAB, GOT2, GP1BB, GP6, GP9, GPSM2, GRHPR, GRXCR1, GSS, GUCY2D, GUSB, GYS2, HADH, HADHA, HADHB, HAMP, HAX1, HBA1, HBA2, HBB, HBG2, HEPACAM, HEXA, HEXB, HGD, HGF, HGSNAT, HJV, HLCS, HMGCL, HMGCS2, HOGA1, HPS1, HPS3, HPS4, HPS5, HPS6, HSD11B2, HSD17B3, HSD17B4, HSD3B2, HSD3B7, HYDIN, IDUA, IL2RA, IL7R, ILDR1, INPP5E, INPPL1, INS, ITGA2B, ITK, IVD, IYD, JAK3, JUP, KARS1, KCNE1, KCNJ1, KCNQ1, KCTD7, LAMA3, LAMB2, LAMB3, LAMC2, LARGE1, LARS2, LCA5, LDLR, LDLRAP1, LHCGR, LHX3, LIFR, LIPA, LMBRD1, LOXHD1, LPL, LRP2, LRPPRC, LRTOMT, LYST, MAN2B1, MARVELD2, MCCC1, MCCC2, MCIDAS, MCOLN1, MED17, MEFV, MEGF10, MERTK, MFSD8, MKKS, MKS1, MLC1, MMAA, MMAB, MMACHC, MMADHC, MMUT, MOCS1, MOCS2, MPI, MPL, MPV17, MRAP, MRE11, MSRB3, MTHFR, MTHFS, MTR, MTRR, MTTP, MYO15A, MYO6, MYO7A, NAGA, NAGLU, NAGS, NBEAL2, NBN, NDUFAF6, NDUFV1, NEB, NEK2, NPC1, NPC2, NPHP1, NPHS1, NPHS2, NSUN2, NTRK1, OAT, ODAD1, ODAD2, ODAD3, ODAD4, OPA3, OTOA, OTOF, OTOG, OTOGL, P3H1, PAH, PC, PCCA, PCCB, PCDH15, PCSK1, PDHB, PDX1, PEPD, PET100, PEX1, PEX10, PEX12, PEX16, PEX2, PEX26, PEX6, PEX7, PFKM, PHGDH, PHKG2, PIK3CD, PJVK, PKHD1, PLA2G6, PLOD1, PLPBP, PMM2, PNPLA6, PNPO, POLG, POMGNT1, POMT1, PPA2, PPT1, PRF1, PROC, PROP1, PROS1, PSAP, PSAT1, PSPH, PTEN, PTF1A, PTPRC, PTS, PUS1, PYCR1, PYGL, PYGM, QDPR, RAB23, RAG1, RAG2, RAPSN, RARS2, RBP3, RDH12, RDX, RECQL4, RNASEH2A, RNASEH2B, RNASEH2C, RPE65, RSPH1, RSPH3, RTEL1, S1PR2, SACS, SAMHD1, SARS1, SBDS, SCN1A, SCN1B, SCN4A, SCN5A, SCNN1A, SCNN1B, SCNN1G, SDHB, SDHD, SEPSECS, SERPINA1, SERPINC1, SGCA, SGCB, SGCG, SGSH, SLC12A3, SLC12A6, SLC17A5, SLC18A2, SLC22A5, SLC25A13, SLC25A15, SLC25A19, SLC25A20, SLC26A2, SLC26A3, SLC26A4, SLC2A1, SLC2A10, SLC2A9, SLC35A3, SLC37A4, SLC39A4, SLC4A11, SLC7A7, SLITRK6, SMN1, SMPD1, SNAI2, SNAP29, SNX10, SPAG1, SPINK5, SPR, SRD5A3, ST3GAL5, STRC, SUMF1, SUOX, TAB1, TALDO1, TAT, TBC1D24, TBX19, TCAP, TCIRG1, TCN2, TECPR2, TECTA, TFR2, TG, TGM1, TH, TMC1, TMEM138, TMEM216, TMIE, TMPRSS3, TNNI3, TPI1, TPK1, TPO, TPP1, TPRN, TRAPPC11, TRDN, TREX1, TRIM37, TRIOBP, TRNT1, TSEN2, TSEN34, TSEN54, TTC8, TTN, TTPA, UBR1, UGT1A1, UNC13D, UROS, USH1C, USH1G, USH2A, VLDLR, VPS13A, VPS13B, VPS53, VRK1, WHRN, WWOX, XPA, XPC, XYLT1, ZAP70, ZFYVE26, ZMYND10, ZNF513
